Paper: PMC8121610
Gene lists read by software from the paper's tables and supplementary files (Rummagene). Names were converted to human gene symbols, whatever the organism studied; row order is not kept.

Column: oncotarget-12-1011.nxml--Transcript
Caption: compared calculated lg(fc) values with the data of transcripts in urine samples of patients (**Table 4**)  Differences in gene expression of selected markers in ECV-304 and RT-4 cells compared to the results of urine pools C and HR of RNA-SeqCXCL8RPS27RPL23ATRAM1S100A6
Genes (5): CXCL8, RPL23A, RPS27, S100A6, TRAM1
